Paper: PMC7884719 (part 3 of 4)
Gene lists read by software from the paper's tables and supplementary files (Rummagene). Names were converted to human gene symbols, whatever the organism studied; row order is not kept.

Column: 41598_2021_83348_MOESM3_ESM.xlsx-female_port-ATM
Caption: = positive sign, down in depression = negative sign is provided in Supplementary Table **1**  Supplementary Table 1
Genes (976): AAGAB, AASDHPPT, ABHD14B, ABHD8, ACAA2, ACBD5, ACP6, ACSL3, ACSL4, ACSM3, ACTA2, ACTR6, ACVR1B, ADAM30, ADAM9, ADAMTS15, ADAMTS2, ADGRA2, ADGRL3, ADSS2, AFG3L2, AGAP1, AGL, AGPAT3, AGRN, AGTPBP1, AK9, AKAP14, AKAP8L, ALDH9A1, ALLC, AMIGO1, ANAPC13, ANGEL1, ANGEL2, ANKIB1, ANKRD27, ANKRD28, ANKRD9, ANO3, ANXA10, ANXA11, AP1AR, AP4E1, AP5M1, APLF, APPBP2, APPL1, AR, ARHGAP10, ARHGAP29, ARHGAP39, ARID1B, ARID4A, ARID5A, ARK2C, ARL6IP5, ARMC1, ARRDC4, ASB4, ASIC4, ATF7IP, ATG4C, ATG9A, ATP5IF1, ATP6V1G2, ATP6V1H, ATP8A1, ATXN3L, ATXN7L2, B3GALT6, B3GAT2, B3GNT7, B4GALT1, B4GALT2, BACH1, BARD1, BARHL2, BAZ2B, BBS7, BCAM, BIN1, BPHL, BRIP1, BTBD1, BTBD3, BTNL9, C10orf90, C16orf78, C18orf54, C19orf73, C1GALT1, C1QTNF8, C1orf115, C1orf216, C1orf56, C6orf163, CACNA2D1, CALB1, CALD1, CALM2, CALML6, CALU, CAMSAP2, CAND2, CAPN5, CAPN6, CAPSL, CASP8, CATSPERT, CAVIN1, CCDC144A, CCDC15, CCDC152, CCDC30, CCDC38, CCDC66, CCDC7, CCDC77, CCDC85C, CCNE1, CCP110, CD2AP, CD34, CD47, CDA, CDADC1, CDC42, CDC42BPA, CDC42EP2, CDH3, CDH5, CDHR1, CDIN1, CDK12, CDK14, CDK18, CDK5RAP2, CDKL5, CEP126, CEP85L, CETN3, CFAP144, CFAP210, CFAP65, CFTR, CHCHD2, CHD2, CHD7, CHMP2B, CHPT1, CHRDL1, CHST15, CHST6, CILK1, CIRSR, CLEC14A, CLEC3B, CLN6, CLRN1, CMTM3, CMTM4, CNGB1, CNOT4, CNR1, COL5A1, COL9A3, COQ10B, COX5B, COX6C, COX7A2, CPNE4, CPSF2, CREB5, CRYL1, CRYZ, CSDE1, CSRNP3, CST3, CTTN, CUX2, CYP19A1, CYP1B1, CYP3A43, CYP46A1, CYP4F2, DAAM1, DAPP1, DAZ4, DBT, DCBLD1, DCLK2, DCP2, DCT, DCUN1D5, DDI2, DDIT4L, DDN, DDX3Y, DFFA, DFFB, DGKB, DIP2B, DIPK1A, DIPK2B, DISP3, DMAC2L, DNAAF1, DNAJB2, DNAJC12, DNAJC5B, DNAJC8, DND1, DNHD1, DOCK9, DPP9, DSG3, DSTYK, DTNB, DUSP16, DZIP1, ECHDC3, EDA, EDC3, EDDM3A, EDNRB, EEF1D, EEPD1, EFHB, EFR3A, ELFN2, ELOVL2, EMC2, EMILIN3, ENDOD1, ENPP3, ENPP4, EPB41L2, EPB41L4A, EPCAM, EPG5, EPHA6, EPS15, ERICH1, ETFRF1, EXOC2, EXTL3, F2R, F2RL2, F3, FAM107B, FAM171B, FAM174B, FAM20B, FAM216B, FAM219A, FAM228B, FAM9C, FARSB, FAT3, FAXDC2, FBXL3, FBXL5, FBXL7, FERMT2, FGD4, FGF2, FGFR1, FHAD1, FHIT, FIG4, FKBP14, FKRP, FLYWCH1, FMO5, FN1, FNIP2, FOXN2, FOXO4, FOXP1, FRA10AC1, FRAT2, FREM3, FRG1, FRK, FRMPD4, FSIP2, FTCD, FUT9, FYB2, FZD1, FZD9, GAB2, GAK, GALNT15, GATA3, GATAD1, GATC, GBP3, GCHFR, GDE1, GEN1, GFM2, GGNBP2, GGTA1, GIMAP4, GIMAP7, GNAI1, GNG2, GOLGA7B, GOLIM4, GOLM2, GP5, GPATCH2L, GPD1, GPER1, GPM6A, GPR155, GPR158, GPR17, GPR26, GPR39, GPR6, GPR83, GPR88, GPX8, GRIA2, GRID1, GRIN2A, GRM5, GSTM3, GSTO2, GTF3C6, GUCD1, H1-3, H2AC6, H2BC5, H4C6, H4C7, HABP4, HACD2, HAPSTR1, HBZ, HDDC2, HECTD1, HECW2, HELB, HIF1AN, HILPDA, HIP1, HOXD10, HSD17B3, HSD17B4, HSD17B6, HSD3B2, HSDL2, HSPA12B, HSPD1, HTR2A, HTRA1, HYCC1, HYKK, IFNA2, IFNA21, IFT74, IGF2BP2, IL17RC, IL1RAPL1, INIP, INPP5B, IP6K3, IRAG1, IRF4, IRF6, ITGA9, ITGAV, ITIH4, ITSN2, JPH2, KALRN, KANK1, KANSL3, KCND2, KCNE4, KCNH4, KCNH8, KCNJ15, KCNJ2, KCNJ5, KCTD2, KIAA1328, KIAA1755, KIDINS220, KIF13A, KIF13B, KIF1C, KIF27, KIF3B, KIZ, KLF13, KLHL32, KLRF1, KMT2E, KNOP1, KPNA3, KRT40, KRTAP13-1, KSR2, LACC1, LAMA1, LAMA3, LANCL3, LBP, LDB3, LDHAL6B, LEPROT, LGALS2, LINGO2, LIX1, LMNTD1, LMO2, LMOD1, LNPK, LPGAT1, LRFN4, LRP2, LRP3, LRRC10B, LRRC23, LRRC37A3, LRRC3B, LRRC4C, LRRC8D, LRRIQ1, LRRTM2, LSAMP, LYPD8, LYPLAL1, LYZL6, MACO1, MAGEA11, MAP10, MAP2K5, MAP3K5, MAP6D1, MARCHF8, MBOAT1, MBOAT2, MCTP2, MEA1, MEAK7, MFAP1, MGAT4C, MICU1, MICU3, MID1IP1, MIDEAS, MINDY1, MIS12, MKNK2, MKRN3, MME, MMRN1, MOB1B, MRPL51, MSANTD4, MSL1, MTMR6, MTRFR, MTURN, MTX2, MUC1, MUC4, MUC5B, MVB12B, MXRA5, MYBPC1, MYH11, MYL1, MYL9, MYO16, MYO1D, MYO9A, MYO9B, N4BP1, N4BP2, NAAA, NADK2, NAPB, NAPEPLD, NAV1, NCEH1, NCKAP5, NDUFA12, NDUFA5, NDUFB3, NDUFS1, NEDD4, NEK1, NEK5, NET1, NEUROD1, NEUROD2, NFIB, NHERF2, NIM1K, NKAIN2, NLN, NLRP1, NLRX1, NMRK1, NPPC, NQO1, NR1D1, NR1D2, NR2F2, NRP1, NRP2, NRXN1, NSA2, NSD2, NT5E, NTM, NTN1, NUB1, NUCKS1, NUDCD3, NUDT16, NUMBL, NUP210L, NUP214, OAT, ODAD2, OMG, OOSP2, OPA1, OPRK1, OPRPN, OR1E2, OR2H1, OR2J2, OR4F15, OR51B5, OR7D2, OR9A2, OR9A4, OSBPL1A, OSBPL5, OTULIN, P2RX7, PAAF1, PAIP2B, PAK3, PAK5, PALMD, PARP11, PARP14, PARP16, PARP4, PAX7, PAX8, PCDH20, PCDH7, PCDH9, PCDHB3, PCGF3, PCNX2, PCP4L1, PCSK9, PDE11A, PDE6B, PDE6H, PDGFRA, PDP2, PDXDC1, PDZRN3, PEBP1, PELI2, PEX5L, PFN4, PGBDF, PHACTR3, PHF14, PHF2, PHF20, PHLPP1, PI16, PIAS1, PIEZO2, PIK3CD, PIK3R2, PIP4K2A, PKN1, PKP4, PLAC8L1, PLAGL2, PLCXD2, PLEKHA1, PLEKHA2, PLEKHA5, PLEKHH2, PLEKHM3, PLN, PM20D2, PMS2, PNN, PODXL, POGK, POLR1E, POLR2B, PPARG, PPAT, PPBP, PPFIA2, PPIG, PPM1L, PPP1CC, PPP1R3A, PPP2R3A, PPP2R5A, PPP2R5C, PPP4R2, PRDM4, PREX2, PRG2, PRIMPOL, PRKCQ, PROC, PRR11, PRR5-ARHGAP8, PRRG3, PSAT1, PSD3, PSEN1, PSIP1, PSMB5, PTGER3, PTPN4, PTPRK, PWWP2B, PYHIN1, QKI, RAB10, RAB12, RAB33A, RAB39A, RAB40B, RABAC1, RABGAP1, RAD51B, RAD9B, RADIL, RALGAPA2, RANBP3L, RAPGEF3, RAPGEF5, RARS2, RASA3, RASGRF2, RASL10B, RASSF6, RBM15B, RBM41, RBMX2, RBPJ, RBPMS, RCE1, RCOR1, RDH11, REST, RETREG1, RGCC, RGPD2, RGS22, RHOBTB1, RIBC2, RIF1, RILPL1, RIPOR2, RMDN1, RNF145, RNF17, RNF180, RNF24, RO60, ROBO4, ROCK1, RPL5, RPS20, RPS23, RPS6KA5, RSBN1L, RSF1, RTF2, RUFY3, RUNX1T1, RYR2, S100A13, S100B, S100PBP, SACS, SANBR, SARM1, SCGB2B2, SCP2D1, SCRG1, SDHC, SEC62, SECISBP2L, SELENON, SEMA6A, SERPINB7, SERPINI2, SERTAD3, SESN1, SESTD1, SETD3, SETD7, SFTPC, SGCD, SGK3, SGPP2, SH3BGRL2, SH3BP5, SH3GL3, SH3TC2, SHISA5, SHROOM1, SIX4, SLC12A8, SLC1A2, SLC22A23, SLC24A1, SLC25A27, SLC26A7, SLC27A2, SLC29A4, SLC30A4, SLC35D2, SLC39A10, SLC44A1, SLC46A3, SLC5A7, SLC6A15, SLC6A16, SLC6A19, SLC6A2, SLCO1C1, SLFN11, SLFN5, SLIT2, SLITRK1, SLITRK4, SLK, SMAD9, SMARCD1, SMCO3, SMIM17, SMIM30, SNAPC3, SNRPA1, SNX32, SOCS3, SORBS2, SOWAHA, SOX2, SPAG9, SPAM1, SPATA17, SPATA31D1, SPATA45, SPATS2, SPG21, SPINK2, SPMAP2, SQLE, SRC, SRP9, ST3GAL4, ST8SIA3, STARD10, STARD7, STC1, STK11, STK35, STK38, STK39, STKLD1, STMN4, STRADB, STRN, STXBP3, STXBP5, SUCLG2, SULT1C3, SUSD2, SYCE3, SYDE1, SYNJ2, SYNPR, SYT15, SYT16, SYT9, TACC2, TAF13, TAFA2, TAGLN, TAPT1, TAS2R43, TAS2R8, TBC1D2B, TBC1D30, TBC1D32, TCEANC2, TCF3, TCF4, TCFL5, TCP11L2, TDRD5, TEAD2, TEF, TENM3, TESK2, TF, TFAP2E, TFR2, TGDS, TGFA, THOC1, THPO, THRSP, THSD7A, TIE1, TIGD5, TIMM29, TINAG, TINCR, TJP2, TLCD5, TLE3, TLN2, TM9SF3, TMCC3, TMEM119, TMEM132B, TMEM150C, TMEM171, TMEM181, TMEM204, TMEM230, TMEM232, TMEM268, TMEM39A, TMEM87A, TMF1, TMT1A, TNIP2, TNPO1, TOMM34, TOR1AIP2, TP53TG5, TP63, TPD52L3, TPM2, TPM3, TPMT, TRAF5, TRAFD1, TRARG1, TRIM25, TRIM31, TRIM36, TRIM44, TRIM65, TRIP10, TRIQK, TRNP1, TROAP, TRPC3, TRPC6, TRPM7, TSGA10, TSHR, TSNARE1, TSPAN3, TSPAN8, TSPEAR, TSSK2, TTC17, TTC32, TTC6, TTLL5, TTLL7, TUBA1A, TUBA1B, TXNDC16, TXNRD1, TYSND1, UACA, UBB, UBE2E1, UBE2K, UBOX5, UBQLN4, UBR3, UBXN2A, URGCP, USF3, USP2, USP24, USP49, UTS2, UTY, VAMP3, VASH1, VCPIP1, VHL, VPS13A, VSTM2L, VWA1, VWA3B, WDR19, WDR49, WDR6, WIF1, WIZ, WNK3, WWC2, XPO1, XPOT, XPR1, YES1, YPEL1, YPEL3, YPEL5, YWHAE, ZBTB12, ZBTB18, ZBTB37, ZC3H12B, ZC3H14, ZC3H15, ZC3HAV1L, ZCCHC7, ZCRB1, ZCWPW2, ZDHHC14, ZDHHC20, ZDHHC22, ZDHHC8, ZKSCAN2, ZMAT2, ZNF146, ZNF160, ZNF2, ZNF276, ZNF319, ZNF362, ZNF366, ZNF395, ZNF443, ZNF444, ZNF451, ZNF609, ZNF610, ZNF618, ZNF638, ZNF654, ZNF667, ZNF680, ZNF696, ZNF704, ZNF763, ZNF780B, ZNF805, ZSWIM2

Column: 41598_2021_83348_MOESM3_ESM.xlsx-female_port-FOS
Caption: = positive sign, down in depression = negative sign is provided in Supplementary Table **1**  Supplementary Table 1
Genes (982): AARS2, ABCC8, ABLIM2, ABRA, ABTB1, ACOT11, ACOT4, ACOT7, ACTB, ACTL6B, ACTRT3, ADCY5, ADGRG6, ADISSP, ADK, AEBP1, AFF3, AGA, AGAP2, AHCYL2, AK2, AK6, AKAP12, AKIRIN2, AKR1A1, AKR1B1, ALAS1, ALDH3A2, ALDOA, ALYREF, AMFR, AMPH, ANKFY1, ANKH, ANKRD26, ANKRD52, ANXA2, AOPEP, AP1G2, AP1S2, AP2M1, AP3B2, APEH, API5, APLN, APLNR, APOC1, APOD, APOL2, APOLD1, APPL2, ARC, ARF1, ARF4, ARG2, ARGLU1, ARHGDIA, ARHGEF17, ARHGEF4, ARL4D, ARNT2, ARPC3, ARPP21, ARRB1, ASAH1, ASAP1, ASS1, ATF3, ATF6B, ATG2A, ATG7, ATN1, ATP13A2, ATP1B2, ATP1B3, ATP2C2, ATP6AP1, ATP6V0D1, ATXN10, B2M, B3GNT5, B4GALT6, BAG3, BAG6, BAIAP3, BCAS2, BCAT1, BCL11A, BCL6, BEND5, BID, BLVRA, BMAL1, BTG1, BTG2, BZW1, C11orf96, C1QB, C1QC, C1orf162, C3AR1, C4orf46, C8orf33, C9orf72, CABLES1, CACNA1D, CADPS, CADPS2, CALCRL, CALR, CALY, CAMK1D, CAMK1G, CAPG, CAPRIN1, CARHSP1, CAVIN2, CBARP, CBLN4, CBX5, CCDC184, CCDC6, CCDC82, CCDC97, CCL3, CCN1, CCN2, CCNI, CCNL1, CCNYL1, CD24, CD274, CD53, CD69, CD74, CD86, CDC37, CDK20, CDK5R1, CDK9, CDKN1A, CDO1, CDR2, CDYL, CELF5, CELSR2, CENPP, CENPW, CEP41, CEP63, CEP76, CERS1, CES4A, CFAP20, CFAP91, CH25H, CHGA, CHGB, CHML, CHRNA1, CHTOP, CIC, CITED2, CKB, CKS2, CLCA4, CLEC4A, CLIP3, CLMP, CLTRN, CLU, CLVS2, CMIP, CNIH4, CNPY3, CNTNAP1, CNTNAP5, COA3, COA6, COL12A1, COL5A3, COMMD4, COMMD6, COPA, COPRS, COPS7A, COPS8, COQ4, COTL1, COX4I1, COX5A, COX8A, CP, CPD, CPLX1, CPNE5, CPNE6, CPSF1, CPSF6, CPVL, CREBBP, CRH, CRLF3, CRYM, CSF2RA, CSMD1, CSTF2, CTDSPL2, CTH, CTSB, CTSC, CTSS, CUL4B, CUTA, CXCL1, CXCL5, CYBB, CYC1, DAZAP2, DDAH2, DDOST, DDX18, DDX3X, DDX52, DEDD2, DENND4B, DHRS11, DHRS7B, DHX9, DLAT, DLG1, DLGAP1, DLGAP2, DLX4, DNAJA3, DNAJA4, DNAJB1, DNAJB5, DNAJC27, DNAJC7, DNM1, DNMT1, DPH3, DPY19L1, DRD3, DTNA, DUSP1, DUSP29, DUSP4, DUSP5, DUSP6, EBP, EFHD2, EGR1, EGR2, EGR3, EGR4, EIF1, EIF1B, EIF2A, EIF4A3, EIF4E, EIF4E3, EIF5A, ELAVL1, ELAVL3, ELP5, EMC4, EMP1, ENHO, ENO2, ENTPD1, EPHA7, EPHB6, EPN1, EPS15L1, ERC1, ERICH3, ERRFI1, ERVK3-1, ETS2, ETV1, ETV5, EXOC5, EXOSC10, FAM107A, FAM120C, FAM135B, FAM219B, FASN, FAT2, FBLN7, FBXL18, FBXO15, FBXO28, FBXO3, FBXO33, FBXO41, FBXO9, FCER1G, FGF12, FGL2, FHL1, FICD, FKBP15, FKBP4, FKBP5, FMN2, FNDC4, FNDC9, FOSB, FOSL2, FOXRED2, FPR3, FSTL4, FTSJ1, FUS, FYRD1, GABBR1, GABRA1, GABRG2, GABRG3, GAD1, GADD45G, GADD45GIP1, GAL3ST4, GALNT10, GALNT9, GALT, GANAB, GAPDH, GATD3, GCNT1, GDI1, GDPGP1, GEM, GEMIN7, GFAP, GFM1, GFRA2, GGA1, GGCX, GIMAP1, GLA, GLIPR1, GLP2R, GLS, GLYR1, GNB1, GNB5, GNG13, GNG7, GOLGA8A, GORASP1, GOT1, GPATCH4, GPC1, GPI, GPR183, GPR34, GPX1, GPX3, GRAMD1B, GRB10, GRIK2, GRINA, GSR, GSTA4, GSTM1, GTF2F1, GTF2H2C, GTPBP4, GUF1, GUK1, HAGH, HAVCR2, HBA2, HBB, HCCS, HCLS1, HCST, HECTD2, HELQ, HLA-B, HLA-DMA, HLA-DPA1, HLA-DPB1, HLA-DRA, HLA-DRB1, HLA-F, HM13, HMGN1, HMGN4, HNRNPA0, HNRNPA2B1, HNRNPA3, HNRNPD, HNRNPM, HOXD1, HPRT1, HR, HS6ST2, HSPA1B, HSPB1, HSPB3, HTR1F, HTR2C, IDH3G, IFIT3, IFRD1, IFT22, IGSF9B, ILF3, ILRUN, IMP4, INF2, INHBA, INPP5A, IQSEC1, IQSEC3, ISCA2, ISCU, ISLR, ITGAX, ITGB2, ITPRIPL2, JAG1, JMJD1C, JPT1, JUNB, KAT5, KAZN, KBTBD2, KBTBD4, KCNAB2, KCNB2, KCNC3, KCND3, KCNH1, KCNIP2, KCNIP3, KCNIP4, KCNJ8, KCNK1, KCNQ3, KCTD12, KCTD5, KDM5A, KHDC4, KHDRBS1, KHDRBS3, KIF1A, KIF21B, KIF5A, KIF5B, KLC2, KLF2, KLF4, KLF5, KLF6, KNDC1, KYAT3, L1CAM, LAMA4, LARP1, LAT2, LCAT, LDOC1, LENG8, LHFPL6, LMTK3, LONRF2, LPXN, LRCH1, LRP12, LRP8, LRPAP1, LRRC37A2, LRRC41, LRRK1, LSG1, LST1, LYPLA1, MAF, MAN1A1, MANEA, MANEAL, MAOB, MAP4, MAPK1IP1L, MAPK8, MAPK8IP3, MAPKAPK5, MAPRE3, MARF1, MAST1, MAST2, MAST3, MAT2A, MCL1, MDFIC, MDH1, MEPE, MGST3, MICAL2, MICOS13, MIDN, MKKS, MLH1, MLIP, MLLT10, MMD2, MOAP1, MON2, MPEG1, MRAP2, MREG, MRO, MRPL13, MRPL30, MRPL54, MRPL57, MRPS30, MRPS34, MRPS6, MS4A7, MSI2, MT1E, MT1F, MT1G, MT1M, MT2A, MTSS2, MTUS1, MYL4, MYPOP, MYRFL, NABP1, NACAD, NAP1L3, NAP1L5, NAPA, NAT9, NCALD, NCBP1, NCBP2, NCDN, NCOA2, NCOR2, NDRG3, NDRG4, NDUFAF3, NDUFAF4, NDUFS3, NDUFS7, NEBL, NEFM, NEGR1, NEU1, NF2, NFIL3, NGEF, NLRP2, NME7, NMNAT2, NOL12, NPAS2, NPAS4, NPL, NPTX2, NPTXR, NR4A1, NR4A2, NR4A3, NR5A2, NRCAM, NRXN3, NSG1, NTMT1, NTPCR, NUBP1, NUDT18, NUDT3, NUP98, NWD1, OAS1, OAS3, OAZ1, OCA2, OLR1, OPN1SW, OSBP, OSBPL3, OTOF, OTOGL, OTUB1, OTUD1, PACSIN1, PAFAH1B1, PAK1, PAMR1, PANK2, PANX1, PANX2, PAPLN, PARP2, PAWR, PCBP1, PCBP2, PCDH11X, PCDH8, PCNT, PCSK1, PDE10A, PDE4A, PDE4D, PDIA3, PDK2, PDLIM2, PDP1, PDZD2, PFKFB2, PFKFB3, PFKP, PGAP1, PGK1, PHF24, PHKG1, PHLDA1, PHLDB2, PHRF1, PHYHIPL, PI4KA, PIANP, PIGC, PIGW, PIH1D1, PITPNA, PLA2G5, PLBD2, PLD2, PLD3, PLEKHA6, PLEKHM2, PLPBP, PLXNA2, PLXNB2, PNCK, PNMA1, PNMA8A, PNPLA7, PNPO, PNRC1, POFUT2, POLR2A, POLR2C, POLR3K, PPFIA3, PPFIA4, PPIP5K1, PPM1D, PPP1R15A, PPP2R1B, PPP2R2C, PPP2R5E, PRDM1, PRDM2, PRDX4, PRELID1, PREPL, PRKCG, PRKCH, PRKCZ, PRMT5, PRMT9, PRNP, PRPF19, PRPF6, PRPF8, PRRC2A, PRRC2B, PRSS3, PSAP, PSMB4, PSMB6, PSMC4, PSPC1, PTGDS, PTGFRN, PTGS2, PTK2B, PTP4A1, PTPN12, PTPN2, PTPN5, PTPRN2, PTPRR, PYGB, R3HDM2, RAB3A, RAB7A, RABL3, RAI1, RAP1GAP, RASD1, RBKS, RBM14, RBM14-RBM4, RBM22, RBM3, RBM5, RBMS1, RC3H2, RDH10, RFX3, RGL2, RGR, RGS1, RGS18, RGS2, RGS4, RGS7, RHBDD2, RHOB, RHOJ, RING1, RIPOR1, RLBP1, RNASE6, RND3, RNF213, RNGTT, ROS1, RPA2, RPF1, RPH3A, RPL3, RPL35, RPLP1, RPLP2, RPN2, RPS27, RPS27A, RPS28, RPS6KA1, RPUSD3, RRAGA, RRP36, RSPRY1, RSRP1, RTL8C, RTN1, RXFP1, SAFB, SAMD9, SAMD9L, SAT1, SCAF1, SCARA3, SCFD1, SCG3, SCIN, SDS, SEC16A, SELE, SERP1, SERPINB9, SERPIND1, SERPINE1, SERPINH1, SESN3, SEZ6, SEZ6L2, SF1, SFPQ, SFTPD, SGCB, SGSM1, SH2D5, SH3GL2, SHC3, SHLD1, SIK1, SIRAL2, SKA2, SKI, SKP2, SLC16A7, SLC22A17, SLC25A11, SLC25A22, SLC2A3, SLC32A1, SLC33A1, SLC34A1, SLC35D1, SLC35E3, SLC38A1, SLC6A17, SLC7A8, SMARCE1, SMC2, SMC4, SMDT1, SMG7, SMIM11, SMIM29, SMIM7, SMN2, SMURF2, SNAP25, SNAPC5, SNCB, SNRPB, SNRPE, SNTB2, SNU13, SOCS5, SORBS1, SP100, SPEN, SPMIP6, SPOCK2, SPRED2, SPRY2, SPRYD3, SPTBN4, SPTLC1, SPTY2D1, SQSTM1, SREBF2, SRGN, SRM, SRRM2, SRRT, SRSF10, SRSF2, SRSF3, SRSF7, SSBP3, SSR1, SST, SSU72, ST6GAL1, ST8SIA4, STAC2, STAMBPL1, STAT6, STK24, STOML2, STRBP, STX16, STX1B, STXBP1, STYX, SULF1, SUN2, SYN1, SYN2, SYNCRIP, SYNGAP1, SYNGR1, SYNJ1, SYNM, SYNPO2, SYT7, TAGAP, TAL1, TAMALIN, TANK, TAPBP, TARBP1, TARS3, TAS2R14, TBC1D7, TBR1, TCF25, TDRKH, TEX26, TEX30, TFCP2, TFEC, THEM4, TIA1, TIAM1, TIMM23B, TLE4, TLR3, TLR8, TM2D1, TM2D3, TMEM145, TMEM158, TMEM248, TMEM25, TMEM50B, TMEM59L, TMEM94, TMOD2, TNK2, TNPO2, TOB1, TOB2, TOGARAM2, TPD52, TPD52L1, TPRG1L, TRA2A, TRA2B, TRAM1, TRIB1, TRIB2, TRIM28, TRIP6, TRMT112, TSEN15, TSFM, TSHZ3, TSPYL4, TSTD1, TTYH3, TUBA1C, TUBB4B, TUBG2, TXNDC15, TYROBP, UAP1, UBASH3B, UBC, UBE2D3, UBE2M, UBQLN2, UBR4, UBTD2, UCKL1, UEVLD, UNC13C, UNC79, UPF3A, UQCC1, USP11, USP36, USP4, USP6NL, UTRN, UVSSA, VAMP2, VAMP4, VARS1, VIM, VPS53, VRK1, VSIG4, VWA5B2, VWC2L, WARS1, WDR54, WDR7, WFS1, WIPF3, WLS, WNK2, WTAP, YEATS4, YTHDC2, YTHDF3, YWHAZ, ZBTB16, ZER1, ZFAND2A, ZFAND5, ZFAT, ZFP36L1, ZMIZ2, ZMYND11, ZNF10, ZNF208, ZNF24, ZNF3, ZNF331, ZNF644, ZNF782

Column: 41598_2021_83348_MOESM3_ESM.xlsx-female_port-FOS_1
Caption: = positive sign, down in depression = negative sign is provided in Supplementary Table **1**  Supplementary Table 1
Genes (975): AAGAB, AASDHPPT, ABCC8, ABLIM2, ABRA, ABTB1, ACOT11, ACOT4, ACOT7, ACP6, ACSL3, ACSM3, ACTB, ACVR1B, ADAM30, ADAM9, ADAMTS2, ADCY5, AEBP1, AGAP2, AGRN, AGTPBP1, AHCYL2, AKAP12, AKAP8L, AKIRIN2, ALDOA, AMPH, ANKFY1, ANKIB1, ANKRD27, ANKRD9, ANO3, ANXA11, AOPEP, AP1G2, AP1S2, AP3B2, APEH, APLN, APLNR, APOC1, APOD, APOLD1, AR, ARC, ARF1, ARF4, ARG2, ARHGAP10, ARHGDIA, ARHGEF4, ARL4D, ARL6IP5, ARMC1, ARNT2, ARRB1, ARRDC4, ASAP1, ASS1, ATF3, ATF6B, ATF7IP, ATM, ATN1, ATP1B2, ATP1B3, ATP5IF1, ATP6AP1, ATP6V0D1, B2M, B3GAT2, B3GNT5, BAG3, BAG6, BAIAP3, BARD1, BAZ2B, BBS7, BCAS2, BCAT1, BCL6, BID, BIN1, BMAL1, BPHL, BTG2, BTNL9, BZW1, C11orf96, C16orf78, C18orf54, C1QB, C1QC, C1QTNF8, C1orf115, C1orf216, C3AR1, C6orf163, C8orf33, C9orf72, CABLES1, CADPS, CADPS2, CALB1, CALCRL, CALD1, CALR, CALY, CAMK1D, CAMK1G, CAPG, CAPN5, CAPSL, CAVIN1, CAVIN2, CBLN4, CBX5, CCDC144A, CCDC152, CCDC30, CCDC77, CCDC82, CCN1, CCN2, CCP110, CD24, CD34, CD74, CD86, CDHR1, CDK18, CDK5RAP2, CDR2, CDYL, CEP126, CERS1, CETN3, CFAP144, CFAP210, CFTR, CH25H, CHCHD2, CHD2, CHGA, CHGB, CHMP2B, CHRDL1, CHRNA1, CHST15, CIC, CITED2, CKB, CLCA4, CLEC4A, CLIP3, CLTRN, CLU, CLVS2, CMIP, CMTM4, CNGB1, CNPY3, CNR1, CNTNAP1, CNTNAP5, COA6, COL5A1, COL5A3, COL9A3, COMMD4, COX4I1, COX5A, COX6C, CPNE5, CPNE6, CPSF1, CREB5, CRH, CRYL1, CRYZ, CSF2RA, CSMD1, CST3, CTH, CTSB, CTSC, CUX2, CXCL5, CYBB, CYP46A1, DAPP1, DAZAP2, DCLK2, DCP2, DCUN1D5, DDIT4L, DDN, DDOST, DDX18, DDX3X, DEDD2, DENND4B, DFFB, DGKB, DIP2B, DIPK2B, DLGAP1, DLGAP2, DLX4, DNAJA4, DNAJB1, DNAJC7, DNHD1, DNM1, DOCK9, DPH3, DPY19L1, DRD3, DSTYK, DTNA, DUSP1, DUSP5, DUSP6, DZIP1, EBP, EDC3, EDNRB, EEF1D, EFHB, EFHD2, EGR1, EGR2, EGR3, EGR4, EIF1, EIF4A3, EIF4E3, ELAVL1, ELFN2, ELP5, EMC4, EMP1, ENDOD1, ENHO, ENO2, ENTPD1, EPB41L2, EPB41L4A, EPCAM, EPG5, EPHA7, EPHB6, EPS15, EPS15L1, ERC1, ERICH1, ERICH3, ERRFI1, ERVK3-1, ETS2, ETV1, FAM107A, FAM171B, FAM20B, FAM219A, FASN, FAT2, FAXDC2, FBXL18, FBXO15, FBXO28, FBXO3, FBXO9, FERMT2, FGF12, FGF2, FGL2, FHL1, FKBP4, FKBP5, FKRP, FLYWCH1, FMO5, FN1, FNDC4, FNDC9, FNIP2, FOSB, FOSL2, FOXN2, FOXO4, FOXP1, FPR3, FSTL4, FTCD, FTSJ1, FUS, FZD9, GABBR1, GABRG2, GABRG3, GAD1, GADD45G, GADD45GIP1, GAK, GAL3ST4, GALNT15, GALNT9, GBP3, GDE1, GDI1, GEM, GEMIN7, GEN1, GFAP, GFM2, GGA1, GGCX, GGNBP2, GGTA1, GIMAP4, GLA, GLIPR1, GLP2R, GLS, GLYR1, GNB5, GNG7, GOLGA8A, GP5, GPATCH4, GPC1, GPD1, GPI, GPM6A, GPR17, GPR183, GPR26, GPR34, GPR88, GPX1, GPX3, GRAMD1B, GRIK2, GRINA, GSR, GSTA4, GSTM1, GTF2F1, GTF3C6, GUF1, H2BC5, HABP4, HAGH, HAVCR2, HBB, HCLS1, HELB, HIP1, HLA-B, HLA-DMA, HLA-DPA1, HLA-DPB1, HLA-DRA, HLA-DRB1, HLA-F, HM13, HNRNPA0, HNRNPA2B1, HNRNPA3, HNRNPD, HPRT1, HS6ST2, HSDL2, HSPB1, HTR2A, HTRA1, HYCC1, IFIT3, IFRD1, IFT74, IGF2BP2, IL1RAPL1, INPP5A, ISCA2, ITGB2, ITIH4, JAG1, JUNB, KANSL3, KBTBD4, KCNB2, KCND3, KCNIP2, KCNIP3, KCNIP4, KCNJ5, KCNJ8, KCNK1, KCNQ3, KCTD2, KDM5A, KHDC4, KHDRBS1, KHDRBS3, KIAA1328, KIDINS220, KIF1A, KIF21B, KIF5A, KIF5B, KLC2, KLF2, KLF4, KLF5, KLF6, KNDC1, KYAT3, LACC1, LAMA4, LBP, LCAT, LDOC1, LENG8, LHFPL6, LINGO2, LMNTD1, LMO2, LMOD1, LMTK3, LNPK, LONRF2, LPGAT1, LRCH1, LRP12, LRP3, LRP8, LRPAP1, LRRC37A2, LRRC37A3, LRRC3B, LRRC41, LRRC8D, LRRTM2, LSG1, LYPLA1, LYPLAL1, LYZL6, MACO1, MAF, MAN1A1, MANEA, MAP10, MAP2K5, MAP4, MAP6D1, MAPK8, MAPK8IP3, MAPRE3, MARCHF8, MAST1, MAT2A, MBOAT2, MDFIC, MDH1, MFAP1, MGST3, MICOS13, MICU3, MID1IP1, MIDEAS, MINDY1, MIS12, MKNK2, MLH1, MLLT10, MMD2, MME, MMRN1, MOAP1, MON2, MRAP2, MRPL13, MRPL51, MRPL57, MRPS30, MS4A7, MSL1, MT1F, MT1G, MT1M, MTMR6, MTRFR, MTSS2, MTURN, MTUS1, MYH11, MYL1, MYL4, MYO16, MYO1D, MYPOP, NAAA, NABP1, NACAD, NADK2, NAP1L5, NCBP1, NCBP2, NCDN, NCOR2, NDRG3, NDRG4, NDUFAF4, NDUFS3, NDUFS7, NEFM, NEGR1, NET1, NF2, NFIB, NFIL3, NGEF, NIM1K, NLN, NLRP2, NLRX1, NMNAT2, NOL12, NPAS4, NPL, NPTX2, NPTXR, NQO1, NR1D1, NR1D2, NR4A1, NR4A2, NR4A3, NR5A2, NRP2, NRXN3, NSA2, NSD2, NSG1, NT5E, NTM, NTMT1, NUBP1, NUDCD3, NUDT16, NUMBL, NUP210L, NUP98, NWD1, OAS1, OAZ1, ODAD2, OMG, OOSP2, OPN1SW, OPRK1, OR51B5, OSBPL3, OSBPL5, OTOGL, OTUB1, OTUD1, P2RX7, PAAF1, PAK3, PAMR1, PANK2, PANX2, PAPLN, PARP14, PARP4, PAX8, PCBP1, PCBP2, PCDH11X, PCDH20, PCDH7, PCDH8, PCDH9, PCDHB3, PCSK1, PDE10A, PDE6B, PDGFRA, PDIA3, PDK2, PDLIM2, PDP2, PDXDC1, PDZRN3, PFKFB2, PFKFB3, PFKP, PGAP1, PGK1, PHF2, PHLDB2, PHRF1, PI4KA, PIANP, PIAS1, PIEZO2, PIGW, PIK3CD, PIK3R2, PIP4K2A, PITPNA, PKP4, PLA2G5, PLBD2, PLCXD2, PLD2, PLD3, PLEKHM2, PLEKHM3, PLN, PLPBP, PLXNA2, PLXNB2, PM20D2, PNCK, PNMA1, PNMA8A, PNPLA7, POGK, POLR2A, POLR2C, PPFIA2, PPFIA3, PPIG, PPIP5K1, PPM1L, PPP1R15A, PPP2R1B, PPP2R2C, PPP2R3A, PPP2R5A, PPP2R5E, PREPL, PREX2, PRKCZ, PRMT5, PRMT9, PRNP, PRPF6, PRPF8, PSAP, PSD3, PSIP1, PSMB4, PSMB5, PSMB6, PSMC4, PSPC1, PTGS2, PTK2B, PTP4A1, PTPN12, PTPN2, PTPN4, PTPN5, PTPRN2, PTPRR, R3HDM2, RAB3A, RAB40B, RABL3, RAD51B, RAP1GAP, RAPGEF5, RASA3, RASGRF2, RBKS, RBM15B, RBM22, RBM3, RBM41, RBPJ, RBPMS, RDH11, RFX3, RGR, RGS1, RGS2, RGS4, RHBDD2, RHOBTB1, RHOJ, RIBC2, RILPL1, RIPOR1, RLBP1, RND3, RNF213, RNF24, RO60, ROBO4, ROCK1, ROS1, RPF1, RPH3A, RPL3, RPL35, RPL5, RPLP1, RPLP2, RPS20, RPS23, RPS27, RPS27A, RPS28, RPS6KA5, RRP36, RSBN1L, RSPRY1, RUFY3, RXFP1, RYR2, S100B, S100PBP, SAMD9, SAMD9L, SAT1, SCAF1, SCARA3, SCG3, SCRG1, SDHC, SDS, SEC62, SECISBP2L, SELENON, SERPINB9, SERTAD3, SESN1, SEZ6, SEZ6L2, SFPQ, SFTPD, SGCB, SGK3, SGPP2, SH2D5, SH3BP5, SH3GL2, SH3GL3, SHLD1, SHROOM1, SIK1, SIRAL2, SKA2, SKI, SLC12A8, SLC22A23, SLC25A27, SLC29A4, SLC2A3, SLC30A4, SLC32A1, SLC33A1, SLC35D1, SLC35E3, SLC38A1, SLC39A10, SLC44A1, SLC6A16, SLC6A17, SLC6A19, SLFN5, SLITRK4, SMAD9, SMARCD1, SMG7, SMIM29, SMIM30, SMIM7, SMN2, SNAP25, SOCS3, SOCS5, SORBS1, SORBS2, SOWAHA, SOX2, SP100, SPAG9, SPMIP6, SPOCK2, SPRED2, SPRY2, SPTBN4, SPTY2D1, SQSTM1, SRGN, SRRM2, SRRT, SRSF10, SRSF2, SRSF3, SRSF7, SSR1, SST, ST8SIA4, STAMBPL1, STARD10, STARD7, STAT6, STK38, STK39, STOML2, STX16, STX1B, STXBP1, SULF1, SULT1C3, SYCE3, SYDE1, SYN1, SYN2, SYNGAP1, SYNGR1, SYNJ1, SYNPO2, SYNPR, SYT16, SYT9, TAFA2, TAGAP, TAGLN, TAMALIN, TAPBP, TARBP1, TARS3, TAS2R14, TAS2R43, TAS2R8, TBC1D2B, TBC1D30, TBR1, TCEANC2, TCF25, TCFL5, TCP11L2, TDRKH, TEF, TESK2, TEX26, TEX30, TFCP2, TFEC, TFR2, THRSP, THSD7A, TIAM1, TIE1, TIGD5, TIMM23B, TIMM29, TJP2, TLCD5, TLE4, TLR3, TM2D3, TM9SF3, TMEM145, TMEM158, TMEM171, TMEM232, TMEM50B, TMEM59L, TMEM87A, TMEM94, TNIP2, TNPO2, TOB1, TOMM34, TOR1AIP2, TP53TG5, TPD52, TPRG1L, TRA2A, TRA2B, TRAF5, TRIB1, TRIM31, TRIM36, TRIM44, TRIP10, TRIP6, TRPC6, TSGA10, TSHR, TSPYL4, TTC6, TTLL7, TUBA1A, TUBA1B, TUBA1C, TUBB4B, TUBG2, TXNDC15, TYSND1, UACA, UAP1, UBE2E1, UBE2M, UBOX5, UBQLN2, UBQLN4, UBR3, UBR4, UCKL1, UPF3A, UQCC1, USP11, USP2, USP4, USP49, USP6NL, UTS2, UTY, VAMP3, VASH1, VCPIP1, VHL, VPS13A, VPS53, VSTM2L, VWC2L, WARS1, WDR6, WIF1, WIPF3, WNK2, WTAP, WWC2, YEATS4, YPEL1, YTHDC2, ZBTB12, ZBTB18, ZBTB37, ZC3H12B, ZC3H14, ZC3H15, ZC3HAV1L, ZCCHC7, ZDHHC22, ZER1, ZFAND5, ZFAT, ZFP36L1, ZKSCAN2, ZMIZ2, ZMYND11, ZNF10, ZNF160, ZNF2, ZNF208, ZNF24, ZNF331, ZNF362, ZNF366, ZNF395, ZNF451, ZNF704, ZNF782, ZNF805

Column: 41598_2021_83348_MOESM3_ESM.xlsx-male_v_female-ACTA2
Caption: = positive sign, down in depression = negative sign is provided in Supplementary Table **1**  Supplementary Table 1
Genes (81): AGAP1, AGTPBP1, AK9, AKAP14, ANGEL1, AP5M1, AR, ARID1B, BIN1, CAVIN1, CDK18, CETN3, CREB5, DCP2, DNAJC12, ENPP4, FBXL5, FOXO4, FRA10AC1, FSIP2, GAB2, GALNT15, GIMAP4, GPR6, H2AC6, HSD17B3, KANK1, KCNH8, KIAA1755, KIF1C, KIZ, KLHL32, KMT2E, LACC1, MAGEA11, MAP3K5, MRPL51, NADK2, NAPEPLD, NDUFB3, NET1, NR1D1, NSA2, NUCKS1, PAAF1, PAX7, PDE6B, PHACTR3, PIAS1, PIEZO2, PIP4K2A, PPBP, PRG2, PRIMPOL, PSEN1, PSIP1, RAD9B, RASA3, RBPJ, RPL5, RPS23, RPS6KA5, RTF2, S100B, SFTPC, SGCD, SGK3, SLC35D2, SLC44A1, SOWAHA, SPAM1, SRP9, STMN4, STXBP3, TPMT, TTC32, UBQLN4, WWC2, YPEL1, ZNF160, ZNF704

Column: 41598_2021_83348_MOESM3_ESM.xlsx-male_v_female-ARC
Caption: = positive sign, down in depression = negative sign is provided in Supplementary Table **1**  Supplementary Table 1
Genes (105): ASAP1, ATP1B3, ATP2C2, CADPS, CADPS2, CAMK1D, CH25H, CHML, CLEC4A, COL12A1, CRH, DDX52, DLGAP2, DNAJB1, DNAJB5, DNAJC27, DUSP1, DUSP4, DUSP5, DUSP6, EGR1, EGR2, EGR4, ETS2, ETV5, FBXO33, FOSL2, GABRA1, GALNT9, GFRA2, GUF1, HSPB3, HTR2C, JUNB, KAZN, KBTBD2, KCNB2, KCND3, KCNK1, KCNQ3, KHDRBS3, LAMA4, LONRF2, LRCH1, LRP8, MICAL2, MRO, MSI2, MYRFL, NCALD, NDUFAF4, NF2, NPAS4, NPTX2, NR4A1, NR4A2, NR4A3, NRCAM, OCA2, OSBPL3, PCSK1, PDE4A, PDE4D, PDP1, PGAP1, PHF24, PHLDB2, PLA2G5, PLXNA2, PTGS2, PTPN2, R3HDM2, RGS2, RGS4, RHBDD2, RHOJ, RND3, RXFP1, SAMD9, SIK1, SLC16A7, SLC2A3, SLC38A1, SLC6A17, SLC7A8, SNAP25, SNTB2, SPEN, SPRED2, SPRY2, SST, ST8SIA4, SULF1, SYNCRIP, SYNJ1, SYNPO2, TAMALIN, TMEM158, TOGARAM2, TRIB1, TRIB2, TSTD1, UBASH3B, UBE2D3, UBR4

Column: 41598_2021_83348_MOESM3_ESM.xlsx-male_v_female-ALDOA
Caption: = positive sign, down in depression = negative sign is provided in Supplementary Table **1**  Supplementary Table 1
Genes (85): APLN, APLNR, APOD, ASS1, ATN1, B2M, C1QB, C1QC, CAPG, CCDC82, CCNI, CD53, CD74, CDYL, CKB, CLU, CNTNAP5, CPSF1, CTDSPL2, CTSS, CYBB, EIF1, EIF4E, ENO2, FAM107A, FCER1G, FGL2, GADD45GIP1, GLIPR1, GPR34, HAVCR2, HBB, HLA-B, HLA-DPB1, HLA-DRA, HMGN1, HNRNPA3, HNRNPD, ILF3, KIF5B, MAOB, MARF1, MEPE, MGST3, MRPS34, MS4A7, MT1E, MT1F, MT1M, MT2A, MTUS1, NEFM, NPL, NSG1, NUDT18, OPN1SW, PHRF1, PNMA1, PNMA8A, PREPL, PYGB, RAB7A, RGR, RNASE6, RPL3, RPL35, RPLP1, RPLP2, RPS27, RPS28, SNCB, SP100, SUN2, SYNM, TIA1, TNK2, TRMT112, TUBA1C, TYROBP, UBC, UBQLN2, UNC13C, VSIG4, WFS1, WNK2
